Gene lists read by software from the paper's tables and supplementary files (Rummagene). Names were converted to human gene symbols, whatever the organism studied; row order is not kept.

Genes (8): OTUB2, OTUD6B, OTUD7B, USP19, USP28, USP37, USP44, USP7
Column: ijms-22-06173.nxml--DUBs
Caption: an oncoprotein, may be another way to inhibit the Warburg effect and treat cancer. **Table 2**  The list of DUBs and inhibitors involved in the Warburg effectUSP7USP19USP28USP37USP44OTUB2OTUD6BOTUD7BBroad spectrum DUB inhibitor

Genes (13): AKT1, FBP1, G6PC1, HK2, LDHA, MYC, PGAM1, PGK1, SIRT7, SLC2A1, U2AF2, VEGFA, VHL
Column: ijms-22-06173.nxml--Substrates

Paper: PMC8226939
